Gene lists read by software from the paper's tables and supplementary files (Rummagene). Names were converted to human gene symbols, whatever the organism studied; row order is not kept.

Genes (44): CASR, SPP2, CDKL5, ADAMTS2, AUTS2, AGAP1, MMS22L, RALYL, YAP1, CSTB, FHL5, NGEF, SLC9A3, COG5, RPS6KA5, TSPAN14, SULT1B1, PKN2, PPEF1, TNS3, YTHDC1, EBF2, GPR63, NHS, MRPS35, STMN2, TRPM8, PHKA2, EPHA3, LRRC14B, VPS13C, LTO1, CCND1, PCCB, GIGYF2, C3orf38, TPD52, NAA30, RASD2, AMPH, STAG1, FGF19, SH2D4B, ZNF654
Column: 12864_2019_5811_MOESM8_ESM.xls-Sheet1-Gene_name
Caption: Annotation analysis using the Ensembl genome browser revealed 56**8**  List of the 60 genes annotated in the 154 FST windows (≥0.3) using INDEL dataset. (XLS 79 kb)

Genes (60): ALS2, PPID, SPART, NPY1R, POMC, VCL, PDK4, SVIL, BCL2, PNPLA2, OPRM1, PLCH1, NOTCH1, RBPJ, MYOM1, SELENOK, METTL8, AKAP6, DCX, NR1D2, ACOX3, PLCL2, PIK3CA, FLNB, PEX13, PLA2G2E, PTGFRN, PAK5, PNPLA8, PLCZ1, NR2E1, CRTC1, FYN, PPT1, GAS6, VDAC1, RAB18, PNLIP, BRINP1, ACTC1, HOXD10, ACOX1, ACAD8, SFRP1, MEOX2, PLCD1, ASB2, HTR2C, PPARG, PLA2G10, B4GALT2, FAF2, FOXP2, TGFB2, HOXD9, ATP2A2, APOB, PENK, IGF1, CD36
Column: 12864_2019_5811_MOESM10_ESM.xlsx-Plan1-Gene_name
Caption: processes related to the genes mentioned in Table 4, are available at Additional file **10**  Table S2: Genes previously associated with traits of interest located in candidate selection signatures. Those located in consensus regions of ROH presents the number of animals sharing the common region, and those located in FST windows present the respective weighted FST values. (XLSX 394 kb)

Genes (40): MYO1E, KCNMA1, MATN3, HSPA8, ATP2A2, ELP2, ITPR2, VIPR1, MOCOS, ZNF423, ADCY2, SLC66A1, IGF1, ACTC1, TRPM8, APOB, MYO7A, BAG1, VCL, MYO6, MYH9, MYO10, HOXD9, MYO1C, IGFBP2, NSUN2, CACNA1C, MYO1B, CCND1, SCARB1, PPARG, ACE, MRTO4, SPP2, MYO1F, PLA2R1, AKAP6, HOXD10, POMC, TPM4
Column: 12864_2019_5811_MOESM11_ESM.docx-0-Gene
Caption: between seven animals of the 7th and 13 animals of the 16th. Additional file **11**  positional information of overlaps between QTL from the QTL database with candidate selection signatures of ROH and FST windows (SNP and INDEL datasets). (DOCX 20 kb)

Genes (49): EPHA3, RALYL, MRPS35, COG5, SLC9A3, TSPAN14, TNS3, MDGA2, ADAMTS2, ANO1, CDKL5, FUT9, ACYP2, RASD2, GRPR, GDAP1, LRRC14B, C3orf38, ARMC8, FAM3C, NGEF, MYH9, STMN2, AGAP1, STAG1, YAP1, YTHDC1, ZNF654, EBF2, PHKA2, FBXL4, SHISA6, SPP2, PPEF1, FHL5, GPR63, EDN2, DBR1, CCND1, LTO1, TOX, TRPM8, FGF19, EPHA7, SH2D4B, NHS, ZNF423, GIGYF2, PSME4
Column: 12864_2019_5811_MOESM9_ESM.xls-Sheet1-Gene_name
Caption: Annotation analysis using the Ensembl genome browser revealed 5681 genes annotated in the 1**9**  Table S1: Genes annotated commonly between selection signatures of two or more datasets. The datasets were the 1941 consensus regions of ROH (cROH), the FST SNP windows (> 0.3), and the FST INDEL windows (> 0.3). (XLS 83 kb)

Paper: PMC6547531
